Paper: PMC13669344 (part 8 of 11)
Gene lists read by software from the paper's tables and supplementary files (Rummagene). Names were converted to human gene symbols, whatever the organism studied; row order is not kept.

Column: 41467_2026_76814_MOESM3_ESM.xlsx-B-PTB_scRNA_myeloid_cells-Unnamed_8
Genes (442): ABCC4, ABCD2, ABHD17C, ABTB2, ACAP1, ACHE, ACTB, ACTG1, ADAM11, ADAM12, ADAM19, ADAM8, ADGRG2, ADGRG5, ADORA2A, AFDN, AKNA, ALDH3A1, ALPK2, ANKRD33B, ANKRD55, ANO9, ANTXR2, ANXA3, ANXA6, AOC1, AP1S3, APOA5, APOBEC3H, APOL2, ARAP2, ARHGAP10, ARHGAP22, ARHGAP45, ARNT2, ASMTL, ATAD2B, ATP6V0A2, ATP8A1, ATP8B2, AUTS2, BACC1, BASP1, BATF3, BCL2L11, BCL3, BCL9L, BDKRB2, BET1, BICDL1, BIRC2, BIRC3, BMP2K, BTG1, BTLA, BTN2A2, C1orf115, CABYR, CALCRL, CASTOR1, CASZ1, CCL17, CCL19, CCL22, CCNA1, CCNG2, CCR6, CCR7, CD1E, CD200, CD274, CD40, CD7, CD70, CD74, CD80, CD83, CD96, CDCA4, CDHR1, CDK2, CDKN1A, CDKN2C, CELF2, CEP350, CERS4, CERS6, CFLAR, CFP, CHD3, CHGA, CHST2, CHST7, CIB3, CIDEC, CIITA, CKB, CLIC2, CLNK, CNN2, CRIP1, CRLF2, CSF2RA, CSF2RB, CST7, CXCL9, CXCR4, CYTH1, DAAM1, DAPP1, DENND5A, DGKA, DLGAP4, DNAH8, DNM1, DOCK10, DPYSL2, DSG2, DSG4, DUSP4, DUSP5, EBF4, EBI3, ECE1, EDARADD, EFNB2, EHBP1L1, EHF, EML5, ENO3, ENOX1, ENPP1, ENTHD1, EPHB3, ERICH1, ETS1, ETV3, ETV6, F11R, FAT2, FBXO27, FCHSD2, FITM1, FLT3, FNBP1, FOXB2, FOXD1, FOXN2, FOXO1, FSCN1, FUT7, G0S2, GADD45A, GCGR, GCSAM, GJA1, GNG7, GPC5, GPHA2, GPR132, GPR153, GPR157, GPR183, GPR39, GPR55, GPX4, GRAP2, GRIN1, GRK3, GRSF1, GSDMB, GSN, GTF2E2, H6PD, HAPLN3, HAUS5, HCN3, HELLS, HMSD, ICAM5, ID2, IDO1, IDO2, IFFO2, IL12B, IL13RA1, IL21R, IL23R, IL2RG, IL32, IL40, IL4I1, IL7R, INSM1, IRF4, ITGA4, ITIH1, IZUMO4, JADE3, KCNH3, KCNK5, KCNN1, KDM2B, KIAA1210, KIF2A, KIF2B, KLF12, KLRB1, KLRC3, KRTAP10-3, KRTAP12-4, KRTAP25-1, L3MBTL4, LAD1, LAMP3, LANCL2, LBHD2, LCP1, LGALS2, LIMCH1, LIPG, LMNB1, LRP8, LRRK1, LSP1, LTB, LY75, LYPD3, LYSMD1, LYST, LZTFL1, MALT1, MAP3K13, MAP3K14, MAP4K4, MAPK11, MARCKS, MARCKSL1, MBOAT2, MCF2, MCOLN2, MED12L, MED13L, MEI1, MELTF, MGLL, MICAL1, MMP25, MOB3A, MREG, MRTFA, MST1R, MYB, MYEF2, MYO1G, N4BP2L1, NAA11, NAA25, NABP1, NAV1, NCCRP1, NDE1, NET1, NFKB1, NFKB2, NFKBIA, NFKBID, NIBAN1, NID1, NME9, NMRK1, NPFFR1, NR4A3, NRARP, NRXN2, NTN3, NTNG2, NUAK2, NUB1, NXPH3, OR2AP1, OR51E2, OR5A2, OR7E24, ORAI1, P2RY10, P2RY8, PAEP, PFN1, PHLDB3, PIEZO2, PLCL1, PLEKHG1, PLXNC1, PM20D2, PMAIP1, PNRC1, POGLUT1, POU6F1, PPA1, PPP1R16B, PPP1R18, PPP1R9B, PRDM8, PRSS33, PSEN2, PTGES2, PTGIR, PTPN1, RAB11FIP4, RAB30, RAB5B, RAB8B, RAB9A, RABGAP1L, RAMP1, RAP2B, RAPGEF4, RASGRF1, RASGRP3, RASSF2, RASSF4, REL, RELB, REPIN1, RFTN1, RGS1, RHOC, RHOF, RNF150, RNF19B, RNF207, ROBO1, ROR1, RSPH14, RUBCN, RUFY3, RUNX2, S100B, S1PR1, SAMD10, SAMSN1, SBNO2, SCGN, SCP2D1, SDK2, SEMA3D, SEMA7A, SERPINB9, SERTAD2, SESN3, SIRAL2, SLAMF1, SLC12A3, SLC1A2, SLC22A23, SLC38A1, SLC41A2, SLC5A6, SLC7A11, SLCO5A1, SMOC1, SOCS1, SOCS2, SPIB, SPRED2, SRSF12, ST3GAL2, ST3GAL5, ST8SIA1, STEAP1, STK4, STRIP2, SUCO, SYNGR2, SYNPO, SYNPO2, TAP2, TBC1D4, TBC1D8, TCF7, TEDC1, TENM1, TFPI2, TIAM2, TIFAB, TIPE3, TLCD5, TMCC2, TMCC3, TMEM131, TMEM39A, TMPRSS3, TMSB10, TMSB4X, TNFAIP2, TNFAIP3, TNFRSF11A, TNFRSF11B, TNFRSF9, TNNT2, TOMM34, TRABD2A, TRADD, TRAF1, TRAFD1, TREML1, TRIP10, TSC22D2, TSLIG3B, TSPAN13, TSPAN33, TTF2, TTYH2, TUBA1C, TUBB2B, TUBB6, TVP23A, TYK2, TYR, UBD, USP12, USP53, USP54, UVRAG, VANGL2, VOPP1, WDR33, WFDC10B, WHRN, WNT5B, YES1, ZAP70, ZBTB10, ZBTB46, ZBTB5, ZDHHC18, ZEB1, ZFP36L1, ZMIZ2, ZNF366, ZNRF1

Column: 41467_2026_76814_MOESM3_ESM.xlsx-C-PTB_scRNAseq_T_cells-C_Marker_genes_defining_T-cell_subclusters_identified_after_T-cell_re-clustering
Genes (135): ABI3, ADAT1, ADRB2, AGAP1, AOAH, APOBEC3D, APOBEC3F, APOBEC3G, ARAP2, ARHGAP26, ARHGAP35, ARRDC5, ATF7IP, ATP8A1, AUTS2, BTN3A1, CBLB, CCL4, CCL4L2, CCL5, CCR5, CD101, CD244, CD27, CD69, CD8A, CD8B2, CD96, CHST12, CLDND1, CLDND2, CRTAM, CST7, CTSW, CXCR4, DKK3, DTHD1, DUSP2, EOMES, EPHA1, F2R, FAM131B, FASLG, FCRL6, FXYD2, FYN, GBP5, GGA2, GNGT2, GPR174, GSE1, GZMA, GZMH, GZMK, GZMM, HAGHL, HEATR9, HEMK1, HERPUD1, HOPX, IKZF3, IL9R, ITGA1, ITGAL, ITM2C, JAML, KLRC3, KLRC4, KLRD1, KLRG1, KLRK1, LAG3, LY9, LYAR, LYST, MATK, MCOLN2, MVB12B, MXRA7, MYBL1, NELL2, NIN, NKG7, NLRC3, NLRC5, PACSIN1, PARP8, PARVG, PATL2, PDCD1, PDCD4, PECAM1, PELO, PIK3R1, PITPNC1, PLAAT4, PLXDC1, PPP2R5C, PRF1, PRR5L, PTGDR, PTMS, PTPN22, PTPN4, RAB27A, RABGAP1L, RASSF1, RSRC1, RUNX3, SAMD3, SH2D1A, SLA2, SLAMF6, SLAMF7, SLC66A3, SLF1, SLFN12L, STOM, SYNE1, SYTL2, TAGAP, TC2N, THEMIS, TIGIT, TMEM181, TNIP3, UBL3, USP25, USP28, VNN2, WIPF1, WNK1, YBX3, ZEB2, ZNF683

Column: 41467_2026_76814_MOESM3_ESM.xlsx-C-PTB_scRNAseq_T_cells-Unnamed_1
Genes (194): ABLIM1, ACTN1, ADAM23, ADD3, ANK3, ANKRD12, APP, AQP3, ARHGEF18, ARID5B, AXIN2, BCL11B, BICDL1, BIRC3, C9orf85, CACNA1I, CAMK4, CCDC66, CCR4, CCR7, CD248, CD28, CD4, CD47, CD48, CD5, CD79A, CDC25B, CEP68, CFAP36, CFP, CHMP7, CMTM8, CNKSR2, CNST, CNTRL, CR1, CRTC3, CSGALNACT1, CYTH1, DENND2D, DGKA, EDA, EEF1B2, EEF1G, EEF2, EFCAB13, EGLN2, EIF3G, EIF3L, EMP3, ENTPD4, EPC1, ETS1, FAAH2, FAM107B, FBL, FBLN7, FCMR, FHIT, FLT3LG, FMN1, FOXP1, FXYD5, GABBR1, GALT, GCNT4, GCSAM, GIMAP4, GIMAP5, GIMAP7, GIMAP8, GNAQ, GPR183, GRK6, GSTK1, GTF3A, HECA, HOOK1, ICAM2, IL11RA, IL6R, IL7R, IMMP2L, INF2, INPP4B, ITGA6, ITK, ITPKB, JAK3, KAT6A, KLF2, KLF3, LAMTOR4, LDHB, LDLRAP1, LEF1, LEPROTL1, LIX1L, LPAR6, LRRC8C, LSR, LTK, MAL, MAN1C1, MAP3K1, MCUB, MGAT4A, MINDY1, MT-CYB, MT-ND1, MT-ND3, MT-ND4L, MTERF4, MX2, MYC, MYO16, NELL2, NFKBIZ, NOG, NOP53, NOSIP, NR3C2, NUAK2, PATJ, PCSK5, PDE3B, PGGHG, PIGL, PIK3IP1, PIM2, PLCL1, PLEKHB1, PLEKHG3, PRKCA, PTPN13, RACK1, RAPGEF6, RASA3, RASGRF2, RASGRP2, RCAN3, RHPN1, RIC3, RIPOR2, RNF144A, S1PR1, S1PR4, SARAF, SATB1, SCML1, SELL, SEMA4C, SERINC5, SESN1, SESN3, SLC12A7, SLC8B1, SMAD3, SMAP2, SOCS3, SORL1, SPOCK2, SPON1, ST6GAL1, ST8SIA1, STAT5B, SULT1B1, SYNGAP1, TCEA3, TCF7, TESPA1, TIAM1, TMEM63A, TMEM71, TNFRSF25, TNFSF8, TOMM7, TRABD2A, TRADD, TSHZ2, TSPAN18, TTC3, TTC39C, TTC9, TXNIP, UBA52, VIM, VIPR1, WDR86, ZC3H12D, ZCCHC14, ZFYVE9, ZYG11B

Column: 41467_2026_76814_MOESM3_ESM.xlsx-C-PTB_scRNAseq_T_cells-Unnamed_2
Genes (467): ABCD2, ABRACL, ACAT1, ACTB, ACTG1, ACTN4, ACTR3, ADA, ADAM12, ADAM19, ADGRE5, ADRM1, AK4, AKIRIN2, AKT1S1, ALAS1, ALDOC, ALKBH6, ALOX5AP, ANKRD13B, ANKRD13D, ANKRD18B, ANXA2, ANXA5, APOBEC3H, AQP3, ARHGAP11A, ARHGAP18, ARHGEF2, ARL3, ARPC1B, ARSG, ATP13A2, ATP1A1, ATP2A2, ATP2B4, ATP6V0B, BACC1, BAG3, BATF, BCL2, BCL2L1, BCL2L11, BHLHE40, BNIP3L, BRF1, BRIP1, CAB39, CAMK1, CAPZB, CARD11, CASS4, CCDC107, CCDC167, CCDC6, CCL1, CCL20, CCR5, CCR6, CD109, CD2, CD200R1, CD226, CD276, CD3D, CD4, CD40LG, CD5, CD52, CD58, CD6, CD74, CD82, CD96, CD99, CDC45, CDC73, CDCA4, CELF2, CERK, CERS5, CES4A, CHD7, CHST3, CIITA, CISH, CKLF, CLASP1, CLSTN3, CLTA, CLU, CMIP, CNN2, COL5A3, COL6A3, COTL1, COX8A, CPNE7, CPPED1, CRIP1, CSF2, CTSB, CTSH, CXCR3, CXCR6, DAPK2, DAPP1, DDIT4, DDX3X, DEK, DENND3, DIAPH1, DNAJA4, DOCK2, DOK2, DPF3, DPP4, DUSP4, DUSP5, EAF1, EED, EFHD2, EGR2, EHBP1L1, ELK3, ELL, EML4, ENO1, ENTPD1, EPAS1, EPM2AIP1, ERO1A, ETHE1, EVC, EVC2, EVL, FAM241A, FAM50B, FANCI, FERMT3, FLT3LG, FMNL1, FRMD4B, FSD1, FURIN, FUT8, G0S2, G3BP2, GAB3, GADD45G, GALM, GALNT4, GBP5, GET3, GINS2, GLUL, GNA15, GOLGA7B, GOLIM4, GPR27, GPR35, GRAMD1B, GRAP2, GRN, GZMA, HDGFL3, HELLS, HIVEP3, HLF, HM13, HNRNPLL, HOXB2, HPCAL1, HSPA1A, HSPA1B, HYI, ID2, IDH2, IFNG, IKZF4, IL12RB1, IL12RB2, IL23R, IL26, IL2RG, IL32, IL4I1, IMMT, INPPL1, ITGA2, ITGB1, ITGB2, ITPR1, ITPRIPL2, JAML, JUN, JUND, KCNA2, KCNA3, KCNC3, KCTD15, KDM5B, KDSR, KIAA0040, KIF5C, KLHL17, KLHL5, LAPTM5, LASP1, LCP1, LGALS1, LGALS3, LGALS3BP, LMAN1, LMO4, LPAR2, LPCAT4, LPXN, LRP12, LRP8, LRRFIP1, LST1, LTA, LTB, LTB4R, LTBP3, LZTS1, M6PR, MAN1A1, MAN2A2, MAP4K1, MAPKAPK2, MAPKAPK3, MAST4, MB, MB21D2, MBD2, MCF2L2, MCL1, MCM2, MEAK7, MFHAS1, MGAT4A, MICAL2, MICOS10, MIF, MIIP, MIS18BP1, MKNK1, MNMIP1, MOB3C, MOSPD3, MPRIP, MROH6, MSC, MTCH1, MTCL3, MTHFD1L, MTHFD2, MVB12B, MXD4, MYADM, MYO1F, NACC1, NBEAL2, NCDN, NCF4, NCKAP1L, NDUFB8, NF2, NFAT5, NFATC2, NOD2, NOL3, NPAS2, NPDC1, NR1D1, NR4A1, NTRK2, OASL, OSTF1, P2RX5, P4HA2, PAG1, PAQR4, PARP14, PBX4, PDE4D, PDE7A, PDLIM4, PDZD11, PFKP, PFN1, PGAM1, PHLDA1, PHTF2, PIK3C2B, PIM1, PITPNM1, PKIG, PKM, PLA2G2C, PLCG1, PLD1, PLEKHO2, PLK3, PLXNA1, PNP, POLR2A, PPA1, PPARG, PPM1M, PPP1CA, PROCA1, PROK2, PSMB9, PSTPIP1, PTPN1, PTPN13, PTPN22, PTPN7, PTPN9, RAB27B, RANBP9, RAPGEF1, RARA, RASAL3, RASGRP1, RBL2, RBM15, RBPJ, RCAN2, REEP3, REEP5, RGCC, RGS16, RGS19, RHBDF2, RHOU, RNASET2, RNF149, RNF167, RNF19A, RNF213, RORA, RORC, RTEL1, RUNX1, RUNX2, S100A4, S100A6, S100PBP, SAMD1, SAMD10, SAP30, SARDH, SCART1, SCUBE1, SEC14L2, SEC31B, SEL1L3, SFMBT2, SFXN1, SGCB, SH3BGRL3, SH3BP1, SH3TC1, SIT1, SLA, SLAMF1, SLC16A3, SLC20A1, SLC2A3, SLC38A10, SLC5A3, SLC7A5, SLFN11, SMAD7, SMC4, SMCO4, SMOX, SNAP47, SNTB2, SNX20, SNX5, SOCS4, SP140, SP140L, SPOCK2, SPTAN1, SQOR, SREBF2, SRGAP3, STAT1, STK24, STRIP2, STXBP2, SUPT3H, SUSD6, SYNE3, SYNGR3, SYTL1, TANK, TAP1, TBC1D20, TBC1D22A, TBC1D2B, TBC1D31, TBXAS1, TCF20, TESC, TFPT, TFRC, THEMIS, TIAM2, TICAM1, TLE3, TMED8, TMEM156, TMEM164, TMEM200A, TMEM273, TMPRSS3, TMSB10, TNF, TNFAIP3, TNFRSF1B, TNFRSF25, TNFSF10, TNFSF12, TPGS2, TPM4, TRAT1, TRERF1, TRIB2, TRIM59, TRIP6, TRPC3, TSPO, TSPOAP1, TTL, TUBA4A, TXNL1, TYMS, UBE2H, UBXN11, UCP2, UCP3, UHRF1, VDR, VEGFA, VMP1, VSIG10, WDR59, WIZ, YWHAQ, ZBED2, ZBTB7B, ZC3H12C, ZDHHC18, ZFP36L1, ZFYVE28, ZNF236, ZNF512B, ZNRF1, ZSWIM8, ZYX

Column: 41467_2026_76814_MOESM3_ESM.xlsx-C-PTB_scRNAseq_T_cells-Unnamed_3
Genes (361): AACS, ABCA2, ABCB1, ABCG4, ABHD2, ACBD6, ACKR2, ACVR1B, ADAM28, ADAM8, ADAMTS1, ADAMTS10, ADAMTS17, ADAP1, ADGRE5, ADGRG1, ADGRG3, ADGRG5, ADRB2, AFAP1L2, AGK, AGTPBP1, AKAP5, AKNA, AKR1C3, AKT3, ANKRD50, ANKRD9, AOAH, APMAP, APOBEC3G, APOBR, APOL1, ARAP1, AREG, ARHGAP9, ARK2C, ARRB1, ARVCF, ASL, ASPH, ATP8B4, ATP9A, AXIN1, B3GNT7, B4GALT1, B4GALT6, BAALC, BAZ2B, BCL2L2, BCO2, BHLHE40, BIN2, C11orf21, C1orf21, CABLES1, CAPN12, CBLB, CCL3, CCL4, CCND3, CCNJL, CCR1, CD160, CD244, CD247, CD300A, CD300C, CD300LB, CD38, CD63, CD7, CD99L2, CDC42SE1, CDHR1, CDYL, CEBPD, CEP78, CHST12, CHST14, CHST2, CLDND1, CLDND2, CLIC3, CLNK, CMC1, CMKLR1, CNR2, COL24A1, COLQ, CPAP, CRACR2B, CRTAM, CST7, CSTF2T, CTBP2, CTPS2, CTSW, CX3CR1, CXXC5, CYSLTR1, CYSLTR2, DAB2IP, DHRS3, DLG5, DLL1, DNAH14, DOCK5, DPEP2, DUSP1, DUSP2, EFHD2, ENOX2, ENPP5, EOMES, ERBB2, EXT1, FANCL, FASLG, FCER1G, FCGR3A, FCRL3, FCRL6, FES, FGFBP2, FGR, FHL3, FNDC3B, FOSL2, FSD1, G6PD, GALC, GAS7, GFOD1, GK5, GNLY, GNPTAB, GOLIM4, GPR141, GPR153, GPR65, GRK2, GSN, GSTP1, GZMA, GZMB, HAVCR2, HES6, HIP1, HIPK2, HOPX, HOXA10, HOXA9, HSH2D, ID2, IFI16, IFITM1, IFITM2, IGF1R, IGFBP2, IL18RAP, IL2RB, IRF2BPL, IRF8, IRS2, ITCH, ITGAD, ITGAM, ITGAX, ITGB2, KANSL1L, KCNQ5, KCTD3, KIF7, KIFC3, KIR2DL4, KLHL23, KLRB1, KLRC1, KLRC3, KLRC4, KLRD1, KLRF1, KLRK1, KRT86, L3MBTL4, LAT2, LDB2, LGALS9C, LIF, LIM2, LIMK1, LITAF, LPCAT1, LRFN1, LTBP3, LYN, LYST, LZTFL1, MAFF, MAML3, MAP3K8, MAPK1, MAPK12, MATK, MCTP2, METRNL, MGAM, MLC1, MLYCD, MMP23B, MYBL1, MYO15B, MYO1F, MYOM2, N4BP3, NCAM1, NCR1, NEK6, NFIL3, NKG7, NLRP2, NMUR1, NOTCH1, OR2S2, OSBPL5, P2RY11, PCTP, PDGFD, PDGFRB, PEAK3, PEBP4, PELI2, PHF21A, PIK3AP1, PIK3R1, PILRB, PITPNM2, PLAC8, PLCB1, PLCG2, PLCH2, PLEK, PLXNA4, PLXND1, PON2, PPP1R9A, PRAMEF27, PRCD, PRF1, PRR5L, PRSS23, PTDSS2, PTGDR, PTPN12, PWWP2B, PWWP3A, PXN, PYHIN1, RAB11FIP1, RALGAPA2, RAMP1, RAP1GAP2, RASSF1, RASSF8, RCN1, RGS3, RHOBTB2, RHOBTB3, RIN3, RNF125, RNF217, RTKN, RUNX3, RXRA, S1PR5, SACM1L, SAMD3, SASS6, SEC14L1, SESN1, SETD3, SFMBT2, SGCD, SH2D1B, SIPA1, SLAMF7, SLC17A9, SLC1A1, SLC35D4, SLC49A3, SLC4A4, SLCO4C1, SLFN13, SLX4, SOCS1, SPATA20, SPECC1, SPON2, SPRY1, SPRY2, SPTLC3, SPTSSB, SRGN, ST3GAL4, ST8SIA6, STARD9, STAU2, STK26, STRBP, STYK1, SUSD1, SYK, SYNE1, SYTL3, TAPBPL, TBX21, TCIRG1, TEKT2, TFDP2, TGFBR3, TIE1, TLE1, TM6SF1, TMCC3, TMEM150A, TNFRSF11A, TNFRSF18, TPST1, TPST2, TRIAP1, TSPAN3, TSPAN32, TSPOAP1, TTLL10, TXK, TYROBP, UBASH3B, UBE2E3, USP28, USP43, UTRN, VAV3, VPS37B, WDR41, WDSUB1, WIPF3, XCL1, XCL2, YES1, YPEL1, ZAP70, ZBTB10, ZBTB16, ZEB2, ZFP36, ZMIZ1, ZNF358, ZNF516, ZNF595, ZNF727

Column: 41467_2026_76814_MOESM3_ESM.xlsx-C-PTB_scRNAseq_T_cells-Unnamed_4
Genes (291): ACP5, ACVR1, ADAM15, ADAT2, ADCY3, ADORA2A, ADPRH, ADTRP, AKIP1, ANKRD10, ANO9, ANTXR2, ARID5B, ARPC1B, ATP13A3, B3GAT1, BATF, BCL2, BCL2L1, BEAN1, BEX3, BIRC3, BTG3, C3AR1, CAMK1, CASK, CCDC141, CCDC159, CCDC32, CCND2, CCNG2, CCR4, CCR8, CD27, CD28, CD4, CD70, CD79B, CD80, CDIP1, CDK14, CEP44, CEP55, CHST11, CHST7, CLEC7A, COL9A2, COX17, CPE, CSAD, CSF1, CSF2RB, CTLA4, CTSB, CTSC, CXCL13, DGKH, DLGAP1, DNPH1, DPCD, DUSP16, DUSP4, EFHD2, ENO1, ENTPD1, EPHB6, EPHX2, EPOP, EPSTI1, EZH2, EZR, F5, FAM110A, FAM184A, FAM53B, FBLN7, FCMR, FCRL3, FDXR, FHL3, FOXO1, FOXP3, FURIN, GADD45A, GALNT10, GBP2, GBP5, GCNT1, GDPD5, GLRX, GNG4, GNG8, GPHN, GPR19, GRINA, GRK3, GTSF1L, HAPLN3, HAVCR1, HCLS1, HDAC7, HDAC9, HDIP1, HERC5, HPRT1, HS3ST3B1, ICOS, IDI1, IER5, IGFLR1, IKBKB, IKZF2, IKZF4, IL10RA, IL12RB2, IL1R1, IL1R2, IL21R, IL2RA, IL2RB, IL2RG, IL32, IL36R, IL6R, IL7, INPP1, INPP5F, IRF4, ITGA3, KAT2B, KCNK5, KCNN4, KLHL2, KSR1, LAIR2, LAPTM4B, LAYN, LFNG, LGALS9, LIMA1, LOXL2, LRRC32, LRRC61, LTA, LTB, MAF, MAGEH1, MAN2B1, MAPKAPK3, MAST4, MCF2L2, MCL1, MFHAS1, MFSD6, MOB3A, MZB1, NABP1, NCF4, NDFIP2, NDRG1, NEMP2, NETO2, NIPAL2, NMB, NTNG2, OAS1, OSBP2, PARD6G, PBX4, PBXIP1, PCYOX1L, PDCD1, PELI1, PHACTR2, PHLDA1, PHLDA3, PHTF2, PIK3R3, PIM2, PIM3, PITPNM1, PITPNM2, PLAGL1, PLCL1, PLEKHG2, PLXNB2, POU2F2, PPP1R18, PRDM1, PSAP, PTP4A3, PTPN7, PTPRJ, PVALB, RAB15, RASAL1, RCBTB1, RFTN1, RGS1, RNF213, RPP25, RTKN2, SAMHD1, SAT1, SDC4, SDHAF1, SELENOW, SEMA3G, SERPINB9, SERPINE2, SGMS1, SGPP1, SGPP2, SH3RF2, SIRPG, SLA, SLAMF1, SLC12A6, SLC16A1, SLC16A10, SLC31A2, SLC35F2, SLC3A2, SLC41A1, SLC41A2, SNX9, SOX4, SPATC1, SPATS2L, SPOCK2, SRGN, ST7, STAM, STIMATE, STX16, STX1A, SUMO4, TBC1D4, TBC1D8, TFRC, THADA, TIAM1, TIGIT, TLR4, TMEM154, TMPRSS3, TMT1A, TNFRSF11A, TNFRSF13B, TNFRSF18, TNFRSF1B, TNFRSF4, TNFRSF8, TNFRSF9, TNIK, TNIP1, TOR4A, TOX2, TPD52L1, TPP1, TRAF1, TRIB1, TRIM16, TRIM59, TRIM69, TSPYL2, TTBK1, TTN, TTYH3, TULP4, TYMP, UCP2, USP12, USP15, UXS1, VAMP5, VAV3, VDR, VMP1, WHRN, WNT10A, WSB1, XKR9, XKRX, YY2, ZBED2, ZBTB32, ZC2HC1A, ZC3H12D, ZDBF2, ZNF831

Column: 41467_2026_76814_MOESM3_ESM.xlsx-C-PTB_scRNAseq_T_cells-Unnamed_5
Genes (295): A4GALT, ABCA1, ABCB5, ACSM1, ACY3, ADAMTS10, ADCY6, ADM, AFF3, AGPAT5, AHI1, AHR, ALLC, AREG, ARHGAP10, ARHGAP32, ARK2C, ATP8B4, B4GALT6, BAHCC1, BANK1, BEX4, BPGM, C11orf16, C20orf204, CA3, CAPN12, CAT, CBFA2T3, CBLIF, CC2D2A, CCNA1, CD300LF, CDCP1, CDNF, CFAP54, CHKA, CHRM3, CIDEB, CKMT2, CLEC12B, CLEC3B, CLNK, CMTM4, CNIH3, COL13A1, COL23A1, COL24A1, COL4A4, CST8, CTTNBP2, CXXC5, CYGB, CYP26A1, CYP2E1, DAAM2, DACH1, DDIT4, DEPTOR, DIO1, DIPK1C, DLL1, DLX5, DOCK5, DPY19L3, DST, DVL3, EEF1G, EHBP1L1, ELOVL3, EMID1, ENPP1, EPG5, ERICH6, FABP2, FAM124B, FAM169A, FER, FES, FMN2, FOS, FOXD4, FOXN4, FRY, FUT3, FXYD5, FZD6, GBP7, GNA11, GNAI1, GOLGA8R, GPR39, GRHL1, GUCY1A1, GULP1, HCRTR1, HOXA3, HOXA6, HOXA7, HOXA9, HOXC12, HPGDS, HPN, HPX, HYI, IFI44L, IGFBP7, IL17RB, IL1R1, IL23R, IL33R, IL7R, IMPA2, INPP5B, IRAK3, JAG2, JPH2, JUP, KCNK17, KCNMB4, KCNQ5, KHDRBS2, KIF12, KIF13A, KIT, KLK8, KLRB1, KLRF2, KRT1, KRT86, KRTAP4-6, LAIR1, LCN15, LDLRAD3, LGALS12, LIF, LILRA6, LINGO4, LONRF2, LPAR1, LRRC75B, LRRN1, LRRN4CL, LST1, LTA4H, LTBP3, MAFF, MAGEB17, MAML3, MAP3K8, MBOAT2, MCAM, MCF2L, MED12L, MEF2A, MGAT5, MN1, MSANTD1, MSH2, MSRB3, N4BP2, NEGR1, NEU4, NFATC4, NFKBIA, NLRP8, NPAS4, NRCAM, NREP, NRIP1, OR2AJ1, OR2AK2, OR6V1, PAWR, PCBP3, PCDH9, PDZD2, PDZK1, PGBD5, PIK3AP1, PKDCC, PLA2G4A, PLCB1, PLCB4, PLK2, PLXDC2, PLXNC1, PNMT, PPP1R14B, PPP1R9A, PRAM1, PRAMEF15, PRCD, PRKG1, PRL, PRMT2IP, PRR18, PRRG2, PRRT2, PSEN2, PSG5, PTGDR2, PTPN14, PTPN18, PTPRK, RAB44, RADIL, RARB, RASD1, RASSF8, RBM24, RBMS3, REN, RESP18, RFESD, RIIAD1, RNF144A, RNF217, RORC, RUNX2, RYR3, SACK1F, SAMD11, SAMD12, SCARF1, SCART1, SCN1B, SCYGR8, SEMA6C, SEPTIN11, SERP2, SERPINB5, SERTAD2, SH2D1B, SH3BP4, SH3RF1, SHANK1, SHD, SI, SIRT5, SLC16A3, SLC16A9, SLC25A27, SLC45A3, SLC49A3, SORCS2, SOX4, SPAG4, SPECC1, SPINK2, SPMIP2, SPRY1, STAB1, STAC, STAP1, TAC4, TCF7, TDRKH, TEC, TENT5B, THOP1, TIMP1, TLE1, TLR2, TMEM220, TMEM253, TMEM44, TMEM67, TMT1A, TNFRSF18, TNFRSF19, TNFSF11, TOX, TOX2, TRIM58, TSACC, TSPAN11, TSPAN32, TTC7B, UCN2, ULBP3, UNC93B1, USP26, USP31, USP35, VEZT, VWA5A, WFIKKN2, ZNF114, ZNF618, ZNF660, ZNF704, ZNF75D, ZSCAN23, ZYG11A

Column: 41467_2026_76814_MOESM4_ESM.xlsx-TREM2_macrophage_gene_signa-Unnamed_1
Genes (596): A2M, ABCC4, ABHD11, ABHD12, ABI3, ABR, ACAA1, ACAA2, ACAT1, ACP2, ACSM5, ACY3, ADAM10, ADAM28, ADAP2, ADCK2, ADGRG1, ADORA3, ADRB2, AIF1, AIG1, AKIP1, AKR1A1, ALAS1, ALDH2, ALOX5, ALOX5AP, ANKRD22, ANP32A, AP1B1, APBB1IP, APEX1, APH1B, APMAP, APOC1, APOC2, APOE, APPL2, ARFIP1, ARGLU1, ARHGAP12, ARHGAP22, ARHGAP24, ARHGAP6, ARL2, ARL5A, ARL6IP5, ARMCX6, ARPC1B, ASAH1, ATF6B, ATM, ATP2C1, ATP6V0B, AXL, AZIN2, B3GNT5, B4GALT4, BACH1, BASP1, BAX, BCAP31, BCL2A1, BHLHE41, BIN1, BIN2, BLNK, BMP2K, BTG2, BTK, C1QA, C1QB, C1QC, C2, C3, C3AR1, CACNB4, CALM2, CAPZA2, CAPZB, CCDC47, CCDC50, CCL3, CCL4, CCL4L2, CCND1, CCR1, CCRL2, CD14, CD180, CD276, CD302, CD33, CD37, CD53, CD59, CD81, CD83, CD84, CD86, CDC123, CEBPA, CEBPB, CEBPD, CH25H, CHCHD10, CHCHD7, CHD9, CHI3L1, CHST11, CKB, CLEC7A, CLEC9A, CLN5, CLN8, CNDP2, CNPY3, COL18A1, COL9A2, COMMD3, COPRS, COPS4, COQ7, CPED1, CPM, CPVL, CREB3L2, CREG1, CRYBB1, CSF1R, CSF2RA, CSF3R, CTSH, CTTNBP2, CTTNBP2NL, CX3CR1, CXADR, CXCL16, CYBA, CYBB, CYFIP1, CYTH4, CYTL1, DAGLB, DBI, DDAH2, DDX19B, DDX5, DENND3, DHRS3, DHRS7, DHRS9, DIAPH2, DLEU7, DNASE2, DOCK4, DOCK8, DOK1, DPYSL2, DRAM2, DST, DUSP1, DYNC1I2, EBI3, EEA1, EGR1, EGR2, EGR3, EIF4A1, EIF4A3, ENTPD1, EPB41L2, EPS8, ERCC1, ETS2, ETV5, EVI2A, EVI2B, EVI5, FAM135A, FAM149A, FAM3B, FAR2, FARP1, FCER1G, FCGR1A, FCGR3A, FEZ2, FFAR4, FGD2, FGD4, FHIT, FMNL3, FOLR2, FOS, FPR1, FRMD4A, FSCN1, G6PC3, GAA, GAL3ST4, GALNT1, GALNT10, GAMT, GAS6, GATM, GCA, GLCE, GLDN, GLRX, GNB4, GNG7, GOLIM4, GPATCH11, GPN3, GPX1, GSN, GSTM3, GSTM4, HAMP, HAVCR2, HCK, HDAC9, HIVEP3, HLA-DMA, HLA-DMB, HPGDS, HPSE, HTRA1, HYAL2, ICA1, ID2, IDH1, IER2, IFI16, IFNGR1, IGF1, IGSF21, IGSF6, IL13RA1, IL17RA, IL18, IL1B, IL6ST, INO80C, INPP5D, IPCEF1, IRF2BPL, IRF5, IRF8, ITGAM, ITGAV, ITGAX, ITGB2, ITM2B, ITPR2, IVD, JAM2, JKAMP, JUNB, KCNMB1, KCNQ1, KCNQ3, KCTD12, KLF2, KLF3, KLF6, KLHL5, LAMP1, LAP3, LAPTM4A, LAT2, LEPROT, LGALS9, LGMN, LHFPL2, LILRB4, LIMK1, LIMS1, LIPA, LMO2, LPAR5, LPAR6, LPCAT2, LRRC8C, LRRK1, LST1, LUZP1, LY86, LY96, LYL1, LYN, LYRM4, LYSMD2, MAGED2, MAML1, MAP1S, MARCKS, MAST3, MBD4, MCF2L, MEF2A, MEF2C, MEST, METTL9, MGAT4A, MGST2, MGST3, MIF4GD, MILR1, MIS18BP1, MKNK1, MLF1, MLXIPL, MMD, MMP2, MNDA, MOB1A, MPC2, MPZL1, MRC2, MRPS28, MSLN, MSRB2, MT-ND2, MT-ND3, MTDH, MTHFD1L, MTURN, MTUS1, MYO1F, MYOZ1, NAA20, NAGA, NAGK, NAP1L1, NAV3, NBL1, NCK1, NCK2, NDRG2, NDUFC2, NFIC, NFKBIA, NFKBID, NINJ1, NME3, NPC2, NPL, NRROS, NSL1, NT5C, NUAK1, NUBP1, NUDT14, NUDT16, NUDT3, OAS1, OAZ2, OFD1, OLFM2, OLFML3, OLR1, OS9, OSCAR, OSGEP, OTUD1, OXR1, P2RX4, P2RX7, P2RY12, P2RY13, P2RY6, PABPC4, PACS2, PADI2, PALD1, PDGFB, PDK4, PDPN, PEPD, PGM2, PICALM, PIH1D1, PIP5K1B, PKN2, PLA2G15, PLCB2, PLCG2, PLD4, PLEK, PLEKHO1, PLK3, PLPP1, PLVAP, PLXDC2, PMEPA1, PNPO, POMC, PON2, POU2F2, PPT1, PRAM1, PRKCD, PROCR, PROS1, PRRG4, PSENEN, PSMB5, PSMC4, PSRC1, PTAFR, PTCRA, PTGS1, PTPRN2, PTPRO, PYCARD, QKI, QPRT, RAB1A, RAB5C, RAC1, RAMP1, RAP1A, RAPGEF2, RASAL2, RASSF4, RB1, RDH11, RGS1, RGS10, RGS12, RGS16, RGS19, RHBDF2, RHOB, RIN2, RNASET2, RNF130, RNFT1, RPL23, RPS6KA4, RRAGA, RTCB, RTN2, RTN4, RTTN, S100A1, S100A13, SALL1, SAMSN1, SCAMP2, SCIN, SCN1B, SCPEP1, SDCCAG8, SEC11A, SELENBP1, SELPLG, SERPINA1, SERPINB6, SERPINE1, SERPINF1, SERPING1, SESN3, SFT2D1, SGK1, SH3BGRL, SHTN1, SIGLEC10, SIGLEC8, SIPA1, SKAP2, SKIL, SLC12A5, SLC12A9, SLC18B1, SLC1A3, SLC25A37, SLC29A1, SLC29A3, SLC2A5, SLC31A2, SLC35A2, SLC39A1, SLC39A3, SLC7A7, SLC9A9, SLCO2B1, SMCO4, SMYD4, SNAP23, SNCA, SNX2, SNX29, SNX5, SOCS6, SORL1, SORT1, SPATA13, SPCS1, SPECC1, SPI1, SPP1, SPRY1, SPRY2, SPTLC2, SRFBP1, SRGAP2, SRGAP2B, SRGAP2C, SSPN, ST3GAL6, ST6GAL1, ST6GALNAC6, STEAP3, STOM, STX7, SUSD1, SUSD3, SVBP, SWAP70, SYNDIG1, SYNGR1, SYT17, TAL1, TAX1BP3, TBC1D12, TBC1D14, TBXAS1, TCEAL3, TCF4, TGFB1, TGFBR1, TIAM1, TIGAR, TIPE2, TLN1, TLN2, TLR3, TLR7, TM6SF1, TMBIM4, TMEM107, TMEM109, TMEM119, TMEM14C, TMEM150A, TMEM156, TMEM176B, TMEM52B, TMEM86A, TMEM9B, TMIGD3, TMT1A, TMX1, TNFRSF1A, TNFSF13B, TP53I11, TPMT, TREM2, TREML1, TRMT1, TSNAX, TSPAN14, TSPAN3, TSPO, TTC14, TTC7A, TUBA1B, UBA7, UBE2E2, UBE2F, UBL3, UCP2, UNC5B, UNC93B1, USP53, USP6NL, UTP6, VAMP3, VASH1, VSIG4, WASF2, WIPF3, WNT5A, YWHAH, ZFHX3, ZFP36L1, ZFYVE21, ZMAT3, ZNF106, ZNF467, ZNF503, ZNF791, ZNG1E

Column: 41467_2026_76814_MOESM4_ESM.xlsx-TREM2_macrophage_gene_signa-Unnamed_2
Genes (511): AAMP, ABCA1, ABHD12, ACER3, ACVRL1, ADAM15, ADAP2, ADGRE1, ADRB2, AHNAK, AIF1, AKR1A1, ALDH2, ALOX5, ALOX5AP, ANG, ANXA3, ANXA5, AOAH, AP1B1, AP1S2, AP2A2, AP2M1, AP2S1, APLP2, APOBEC1, APOE, APP, ARAP1, ARHGAP22, ARL11, ARRB2, ASAH1, ATP13A2, ATP2B1, ATP5IF1, ATP6AP1, ATP6AP2, ATP6V0B, ATRAID, AXL, B3GALNT1, BCL10, BIN1, BLNK, BLVRA, BLVRB, BORCS6, BRK1, BSG, BST2, C1QA, C1QB, C1QC, C1orf54, C3AR1, C4B, C5AR1, C6orf62, CALR, CAMK1, CANX, CAPZA2, CAT, CAV2, CCL2, CCL23, CCL24, CCL7, CCL8, CCND1, CCR5, CD14, CD151, CD163, CD300LD, CD302, CD33, CD36, CD74, CD81, CD86, CEBPA, CEBPG, CEPT1, CFP, CITED2, CLEC10A, CLEC12A, CLEC4A, CLEC4C, CLEC5A, CLTA, CLTC, CMKLR1, CMTM3, CMTM6, CNDP2, CNIH4, CNPY3, COLGALT1, COMT, CREG1, CRLF2, CSF1R, CSF2RA, CST3, CTBP2, CTNNA1, CTSA, CTSB, CTSC, CTSF, CTSH, CTSS, CTSZ, CTTNBP2NL, CX3CR1, CXCL16, CYB5R3, CYBB, CYFIP1, CYTH4, DAB2, DAGLB, DBI, DCXR, DHRS3, DNAJB14, DNAJC13, DNASE2, DOK2, DOK3, DPEP2, DPYSL2, DRAM2, DSE, DSTN, DUSP6, EHD4, EID1, EIF4EBP1, ELOVL1, EMP1, EMP3, ENTPD1, EPN1, EPS15, EPS8, ERGIC3, ERP29, EVI2A, F13A1, FAM111A, FAM174A, FAM234A, FAR1, FCER1G, FCGR2B, FCGR2C, FCGR3B, FCRL4, FES, FEZ2, FGD2, FH, FKBP15, FKBP2, FKBP5, FNTA, FOLR2, FOS, FRMD4B, FUCA1, FXYD2, GABARAP, GAS6, GAS7, GATM, GDA, GDI2, GGH, GLMP, GLTP, GLUL, GNA12, GNAI2, GNS, GPX1, GRN, GSN, GUSB, H1-0, HACD4, HEXA, HEXB, HFE, HGSNAT, HLA-DMA, HLA-DMB, HLA-DQB1, HMOX1, HMOX2, HPGD, HPGDS, HPRT1, HSBP1, HSD17B11, HSD17B12, HSD17B4, HSP90B1, HSPA1A, HSPA1B, IDH1, IDH2, IDH3G, IFITM2, IFITM3, IFNGR2, IGF1, IGFBP4, IGSF6, IL10RA, IL10RB, IL11RA, IL6R, IRF5, ITGAM, ITGB5, ITM2C, ITSN1, JUN, KCNK13, KCTD12, KDELR1, KLF4, KLF6, KLF9, KLHL9, LACC1, LAMP1, LAPTM4A, LAT2, LDAF1, LEPROT, LGALS1, LGALS3BP, LGMN, LIFR, LILRA5, LILRB4, LMO2, LPCAT2, LRP1, LRP6, LRPAP1, LRRC25, LST1, LUZP1, LY86, LY96, LYL1, LYN, LYVE1, LYZ, MAF, MAFB, MAGT1, MAN1C1, MAPK14, MAPK3, MARCKS, MEF2A, MEF2C, MERTK, METRNL, MFSD11, MGAT1, MID1IP1, MPP1, MRC1, MRFAP1, MS4A6E, MS4A7, MSR1, MT2A, MXD4, MYADM, MYO5A, NAAA, NAGK, NAGPA, NARS1, NAV1, NCF1, NCF2, NDUFB8, NDUFS7, NECAP2, NENF, NFAM1, NFIC, NINJ1, NIPA2, NISCH, NPC2, NPL, NPTN, NRP1, NRROS, NTPCR, NUCB1, NUPR1, OAT, OGFRL1, OPHN1, P2RX4, P2RX7, P2RY12, P2RY6, P4HB, PACSIN2, PDCD2L, PDIA3, PDIA6, PDLIM4, PEA15, PEAK1, PEPD, PICALM, PID1, PISD, PITPNA, PKIG, PLA2G15, PLA2G7, PLD4, PLEKHO1, PLIN2, PLOD1, PLTP, PLXNB2, PMP22, PON2, POU2F2, PPP1R21, PPT1, PRCP, PRDX4, PRKCD, PROS1, PRUNE2, PSAP, PTGS1, PTP4A2, PTPRJ, PTPRO, PTTG1IP, QKI, RAB11A, RAB11FIP5, RAB14, RAB1A, RAB3IL1, RAB5C, RAB7B, RALB, RALBP1, RASGRP4, RASSF2, RASSF4, RBM47, RBMS1, RBPJ, REEP3, REEP5, RENBP, RGL2, RGS10, RGS18, RHOB, RHOC, RIN2, RNASE4, RNASEL, RNASET2, RNF13, RNF130, RNPEP, RPN1, RRBP1, RSRP1, RSU1, RTN4, RUNX1, S100A1, SASH1, SAT1, SBF2, SCAMP2, SCARB2, SCPEP1, SDC3, SDF2L1, SEC14L1, SELENBP1, SERINC3, SERPINB6, SERPINF1, SESN1, SFXN3, SGPP1, SH3BGRL, SIGLEC8, SIRPA, SKI, SLAMF9, SLC11A1, SLC29A1, SLC31A2, SLC35F6, SLC39A1, SLC43A2, SLC48A1, SLC6A6, SLC9A9, SLCO2B1, SLIRP, SMAGP, SMPDL3B, SNAP23, SNX2, SNX3, SNX5, SNX6, SNX8, SPI1, SRSF9, SSR2, STAB1, STARD8, STOM, STX7, STXBP3, SULF2, SUMO3, SUSD3, TANC2, TBC1D14, TBXAS1, TCF4, TCN2, TEP1, TEX261, TF, TGFBI, TGFBR2, TIFA, TIMP2, TIPE2, TM6SF1, TM9SF2, TMBIM1, TMBIM6, TMCC1, TMED10, TMED3, TMED9, TMEM106A, TMEM109, TMEM141, TMEM165, TMEM176A, TMEM176B, TMEM256, TMEM37, TMEM50A, TMEM59, TMEM86A, TNFRSF1A, TNFSF12, TPD52, TPI1, TPP1, TPPP3, TREM2, TRIAP1, TRIM47, TSC22D3, TSEN34, TSPAN4, TUBB6, TXNDC17, TXNIP, TYROBP, UCP2, UNC93B1, VAMP3, VAMP8, VKORC1, VSIR, VWA5A, WASF2, WLS, WWP1, XDH, YBX1, YPEL3, ZEB2, ZFHX3, ZFP36L1

Column: 41467_2026_76814_MOESM4_ESM.xlsx-TREM2_macrophage_gene_signa-Unnamed_3
Genes (414): ABCA1, ABHD12, ACER3, ACVRL1, ADAM15, ADAP2, ADGRE1, ADRB2, ANG, ANXA3, ANXA5, AP1B1, APOBEC1, APOE, APP, ARHGAP18, ARHGAP22, ARRB2, ASAH1, ATF3, ATF4, ATOX1, ATP13A2, ATP2B1, ATP5IF1, ATP6AP2, ATP6V0B, ATP6V1A, AXL, B4GALT1, BACH1, BASP1, BCL2A1, BIRC3, BLNK, BLVRB, BMP2K, BST1, BTG2, C1QA, C1QB, C1QC, C1orf54, C3AR1, C5AR1, CAMK1, CAPZA2, CCDC88A, CCL2, CCL23, CCL3, CCL4, CCL7, CCL8, CCND1, CCNL1, CCR2, CCR5, CCRL2, CD14, CD300LD, CD302, CD33, CD72, CD74, CD81, CD83, CD86, CD9, CDKN1A, CEBPA, CEBPB, CEBPG, CFLAR, CITED2, CKB, CLEC10A, CLEC12A, CLEC4A, CLEC4C, CLEC5A, CLEC6A, CLIC4, CLTA, CLTC, CMTM3, CNDP2, COL14A1, COXFA4L3, CPD, CREB5, CRLF2, CSF1R, CSF2RA, CSRNP1, CST3, CTSA, CTSB, CTSC, CTSH, CTSZ, CXCL10, CXCL16, CYBB, CYFIP1, CYTH4, DAB2, DAGLB, DHRS3, DNAJB1, DOK3, DPEP2, DPYSL2, DRAM2, DUSP1, EFHD2, EGR1, EGR2, EHD1, EHD4, EID1, EIF5, EPB41L2, EPS8, ERRFI1, ETF1, ETS2, EVI2A, F11R, FCER1G, FCGR2C, FCGR3B, FEM1C, FES, FGD2, FNDC3B, FNIP1, FOS, FOSB, FRMD4B, FUCA1, FURIN, GABARAP, GADD45B, GADD45G, GAS6, GAS7, GATM, GDF15, GDI2, GLIPR1, GLUL, GNA12, GNL3, GNS, GPR65, GPX1, GSN, HACD4, HCK, HERPUD1, HEXA, HEXB, HIVEP2, HLA-DMA, HLA-DMB, HLA-DQB1, HLX, HMOX1, HPGD, HPGDS, HSP90B1, HSPA1A, HSPA1B, HSPA5, HSPH1, HTRA2, ICAM1, ID2, ID3, IER2, IER3, IER5, IFI16, IFITM2, IFNAR2, IFNGR2, IFRD1, IGF1, IGFBP4, IGSF6, IL10RA, IL10RB, IL1B, IL1RN, IL6R, IQGAP1, IRF1, IRF2BP2, IRF5, IRF8, ITGAM, ITPRIPL2, JMJD1C, JUN, JUNB, JUND, KCNK13, KDM6B, KLF4, KLF6, LACC1, LAMP1, LAPTM4A, LAT2, LCP1, LGALS3BP, LGMN, LIFR, LILRA5, LILRB4, LITAF, LMNA, LPCAT2, LRRC25, LST1, LUZP1, LYL1, LYN, LYSET, LYZ, MAFB, MAFF, MAFG, MAN1C1, MAP3K8, MAPK6, MAPKAPK2, MARCKS, MARCKSL1, MCL1, MEF2A, MEF2C, MERTK, MILR1, MOB3C, MRC1, MS4A6E, MS4A7, MT2A, MTSS1, MYO5A, N4BP1, NARS1, NCF1, NDEL1, NFE2L2, NFKBIA, NFKBIZ, NLRP3, NOCT, NPC2, NR4A1, NRP1, NRROS, NTPCR, NUAK2, NUPR1, OLFML3, OPHN1, P2RX4, P2RY6, PDE4B, PDGFA, PDLIM4, PEA15, PHLDA1, PICALM, PID1, PIM1, PIP4K2A, PLA2G15, PLA2G7, PLEK, PLEKHO1, PLEKHO2, PLIN2, PLK2, PLK3, PLTP, PLXDC2, PMEPA1, PMP22, POU2F2, PPP1R10, PPP1R15A, PRCP, PTAFR, PTGS2, PTP4A1, PTPN12, PTPRE, PTPRO, RAB11FIP5, RAB14, RAB20, RAB3IL1, RAB7B, RAB8B, RALB, RAP1B, RASGEF1B, RASSF4, RBPJ, RCAN1, REL, RGL1, RGS1, RGS10, RHOB, RHOC, RNASE4, RNF13, RNF19B, RP2, RPS27L, RRBP1, RTN4, RUNX1, S100A1, SAP30, SASH1, SCIMP, SDC4, SDE2, SEC14L1, SERINC3, SERPINB6, SERTAD1, SH3BGRL, SH3PXD2B, SHTN1, SIGLEC8, SIRPA, SKAP2, SLAMF9, SLC11A1, SLC15A3, SLC25A33, SLC6A6, SLCO2B1, SLFN12, SMAGP, SNAP23, SNX5, SOCS3, SOWAHC, SPAG9, SPRED1, SQSTM1, ST3GAL6, STAB1, STAP1, STAT3, STX12, STX7, STXBP3, TAGAP, TANC2, TANK, TBXAS1, TCF4, TF, TGFBI, TGFBR1, TGIF1, TIFA, TIMP2, TLR2, TM6SF1, TMBIM1, TMCC3, TMEM106A, TMEM119, TMEM176B, TMEM37, TNF, TNFAIP2, TNFAIP3, TNFAIP8, TNFSF9, TNIP3, TPD52, TREM2, TRIB1, TUBA1C, TUBB6, TXNRD1, TYROBP, UBC, UCP2, UNC93B1, VIM, VSIR, WNK1, WSB1, YWHAH, ZC3H12A, ZEB2, ZFAND5, ZFHX3, ZFP36, ZNF703, ZSWIM6
